Paper: PMC11119022
Source: Rummagene, which extracts columns of genes from supplementary tables. Genes are given as human symbols even where the study used another organism, and not in the table's order.

Column: 12967_2024_Article_5293.nxml-Table_1-Tatget_RNA
Genes (12): CCNA2, CES2, KDM5B, TLR2, ASH1L, CCNB2, LRP2, IL6, AMIGO2, RUNX2, CYP2C8, HIF1A
